Paper: PMC3923753
Source: Rummagene, which extracts columns of genes from supplementary tables. Genes are given as human symbols even where the study used another organism, and not in the table's order.

Column: ppat.1003914.s002.pdf-1-MED7_1
Caption: Table S1, **Table S2**  Genes identified and validated in the genome-wide RNAi screen against WNV. Full list of genes identified in the genome-wide screen and validated in secondary screens with the average Robust Z scores shown.(PDF)  Click here for additional data file
Genes (36): MED17 PGLYRP1 AASDH TBC1D22B SERP2 YKT6 ARPC3 MED14 SLTM PTPN23 SLC39A13 COG8 PREB UGT1A4 SPEN TVP23A INTS12 PICK1 CLTC HERPUD2 VMP1 RAB5C WDR7 HDAC11 RAB7A MED22 MAFK TNPO3 ATP6AP2 MED10 KPNA4 CLCN3 ERP44 ELOVL7 FAM8A1 KIF7

Column: ppat.1003914.s002.pdf-2-PITPNA
Genes (40): RARS1 EIF4G1 SRP19 SRPRB ACTR2 DNM1 ATP6V0A1 ATP6V0A4 AP2M1 COG4 UNC50 SPCS2 ATP6V0B ATP6V1B2 FCHO2 ATP6V1G2 YIPF1 SEC23A RFT1 VPS16 SUCLA2 ATP6V0D1 ATP6V1F SRPRA ATP6V1E1 ATP6V1H UBE2I STX7 AP1B1 SRP54 PRKAA2 STX5 SPTLC2 SCFD1 ANAPC2 RACK1 ACTR3 TMF1 STRAP SRP72

Column: ppat.1003914.s003.pdf-0-Human_Homolog
Caption: **Table S3**  Genes having antiviral activity against WNV were tested against a panel of arboviruses. Robust Z scores for primary and secondary screens shown. Genes that were not tested are left blank and those in bold were validated in all screens.(PDF)  Click here for additional data file
Genes (45): PTPN23 SLC39A13 RBM19 TVP23A YARS1 STRIP1 FAM8A1 PREB DNAJC19 ERP44 AXIN2 AP2M1 CLTC SUCLA2 CTNS UTP11 SERP2 YIPF1 ELOVL7 CLCN3 COG8 ACTR2 TMF1 RFT1 VPS13D TMED5 RARS1 TBC1D22B DIMT1 KMO AP1B1 EIPR1 IMP4 FCHO2 UNC50 EIF1 ZNF593 LARS1 ATP6AP2 FGFR1OP2 SLTM MRPL58 COG4 PPM1L WDR7

Column: ppat.1003914.s003.pdf-1-KIF7
Genes (45): RUVBL1 RACK1 ATP6V1E1 VPS16 STRAP ANAPC2 SEC23A PGLYRP1 SPEN INTS12 RAB43 PITPNA TNPO3 KPNA4 PRKAA2 SRP72 HERPUD2 UTP18 STX5 VMP1 DNM1 BRAF MAFK YKT6 MED13L UBE2I TAF6 RAB7A SPTLC2 ATP6V1H UGT1A4 MED8 EIF2B3 SRPRA STX7 SPCS2 SRPRB TAF5 AASDH XPO1 SCFD1 RAB5C HDAC11 PICK1 PPP4R2

Column: ppat.1003914.s004.pdf-0-GPR126
Caption: [32], [76], [77], [78], [79], [80]. We compared our restriction factors with previous studies (**Table S4**)  List of VRFs identified in other screens. A compilation of genes identified in published screens with activity against flaviviruses are shown with those that have orthologs in Drosophila listed in red. Little overlap is observed.(PDF)  Click here for additional data file
Genes (8): PLAAT2 IFI6 IFRD1 IFIT3 ICAM1 IFITM2 IFI44L HTR1D

Column: ppat.1003914.s004.pdf-0-DDX58
Genes (8): GJA4 HSH2D GK HPSE GCH1 GZMB FBXO6 ETV6

Column: ppat.1003914.s004.pdf-0-IMPDH1
Genes (8): SNRNP35 KCNA1 KCNQ4 OTUB1 MTMR10 PTPRH SEPTIN9 PRPF31

Column: ppat.1003914.s004.pdf-0-KIAA0753
Genes (7): NFS1 SLC16A4 MSMB SCGB2A1 NPM3 LPGAT1 SERPINB7

Column: ppat.1003914.s004.pdf-1-Li_ISG
Genes (11): CDKN1A GNB4 CXCR4 ATL1 GBP3 ATF3 DDX24 AKAP8 GBP2 ACSL4 EIF2AK2

Column: ppat.1003914.s004.pdf-1-Schoggins_ISG
Genes (11): CCL2 RTCB BCL2L14 COXFA4L3 CXCL11 MCUB CCL8 APOL2 CGAS CD9 ANXA2R

Column: ppat.1003914.s004.pdf-1-Li_HCV
Genes (11): COL26A1 CACNA1F HNRNPK CSF3R TEDC2 ARHGEF7 IGFBP6 COTL1 GKN2 ATP11A IL17RB

Column: ppat.1003914.s004.pdf-1-Krishnan_WNV
Genes (10): ANP32B HSD17B14 IRF3 DEFA3 FKBP1B DOCK4 AMELY GCNA ATCAY KBTBD8

Column: ppat.1003914.s004.pdf-2-IL4I1
Genes (25): TRIM6 KLK8 SAMD9 PAK3 TNFSF13B KBTBD8 IRF9 MAFK SEMA6D RNASE6 TLR3 RGS22 SERPINB7 TNFSF10 SAMD9L PSMB9 LPGAT1 IRF1 TRIM21 SAMHD1 STAT2 MSMO1 MAVS NUB1 JAK2

Column: ppat.1003914.s004.pdf-2-IFI6
Genes (25): LRG1 MAB21L2 JADE2 IRF7 IFIH1 P2RY6 TREX1 MKX NAMPT IRF1 SLFN5 ZBP1 TNFSF13B IFIT5 PI4K2B IRF2 UNC93B1 TRIM25 TNFRSF10A PLSCR1 IFITM3 SAA1 RTP4 SLC1A1 TNFAIP6
